Paper: PMC5346730
Source: Rummagene, which extracts columns of genes from supplementary tables. Genes are given as human symbols even where the study used another organism, and not in the table's order.

Column: oncotarget-07-79494.nxml--Gene
Caption: and LightCycler 480® II Real-Time PCR System (Roche). Primers used are listed in Table **1**  Primers used in the studyGAPDHERBB2MAP9METSPNS2SQSTM1TCEA3UGCGKLK10KLK11EPHA3
Genes (11): EPHA3, ERBB2, GAPDH, KLK10, KLK11, MAP9, MET, SPNS2, SQSTM1, TCEA3, UGCG
